Paper: PMC12079025
Source: Rummagene, which extracts columns of genes from supplementary tables. Genes are given as human symbols even where the study used another organism, and not in the table's order.

Column: CAM4-14-e70768.nxml-TABLE_1-Gene
Genes (14): AURKB, BRCA1, BUB1, CCNB1, CDK1, CENPA, CYP1A1, CYP2C9, CYP2E1, EP300, KIF20A, PLK1, TOP2A, TP53
